Paper: PMC11416084
Gene lists read by software from the paper's tables and supplementary files (Rummagene). Names were converted to human gene symbols, whatever the organism studied; row order is not kept.

Column: peerj-12-18090-s001.docx-0-Gene_name
Genes (7): VEGFA, ACTB, MYC, MRC1, MMP9, IL10, CD163
